Paper: PMC12643744
Gene lists read by software from the paper's tables and supplementary files (Rummagene). Names were converted to human gene symbols, whatever the organism studied; row order is not kept.

Column: medi-104-e45227.nxml-Table_1-Phenotype; medi-104-e45227.nxml-Table_2-Exposures
Genes (6): IGFBP1 IGFBP3 IGFBP4 IGFBP5 IGFBP6 IGFBP7
